Paper: PMC1540726
Source: Rummagene, which extracts columns of genes from supplementary tables. Genes are given as human symbols even where the study used another organism, and not in the table's order.

Column: gkl479.nxml--Target_name; gkl479.nxml--Target
Caption: heterozygosity inferred from NIEHS data and sequence verification data generated by our own lab (**Table 4**)  Comparison of GelBrain detection in Ecotilling images to sequence detectionDCLRE1AGAD1HK2NAT1TotalTNFRSF5
Genes (5): HK2, CD40, GAD1, DCLRE1A, NAT1
